Source: Rummagene, which extracts columns of genes from supplementary tables. Genes are given as human symbols even where the study used another organism, and not in the table's order.

Genes (499): ABCA1 ACP1 ACTL6A ADAR AFF4 AGO2 AHSG AIM2 AKAP1 AKAP13 ANKRD36 AP1G2 APOBEC3A APOBEC3B APOBEC3C APOBEC3D APOBEC3F APOBEC3G APOBEC3H APOL1 APOL3 APOL4 APOL6 ARHGEF1 ARID1A ATP1B3 AXIN1 BANF1 BANP BCL11A BCL11B BCL2 BCL2L1 BIRC2 BMP2K BRCA2 BRD4 BST2 BTG2 BTN3A2 C1orf162 C4BPA C9orf43 CAMP CASP1 CASP10 CASP5 CAV1 CAV2 CBFB CBX3 CC2D1A CC2D1B CCDC8 CCNB3 CCNT1 CCR3 CD151 CD164 CD209 CD300A CD300C CD33 CD37 CD38 CD3E CD4 CD53 CD58 CD63 CD72 CD81 CD82 CD86 CD9 CDK13 CDKN1A CDKN2A CEACAM1 CEACAM3 CEBPB CENPE CENPF CENPO CFLAR CHD1 CHD3 CHMP5 CHST1 CIITA CIROZ CLEC12A CLEC4A CLEC4M CNP COA1 COL4A2 COMMD1 COX5A CPSF3 CPSF6 CTAG1A CTNNB1 CTR9 CXCL9 CYLD DDX3X DDX5 DDX6 DEFB1 DENND4A DGCR8 DHX15 DHX30 DHX9 DICER1 DKC1 DLG1 DNAJA1 DNAJB1 DNAJB6 DNAJC5 DROSHA DTX3L DUSP1 E2F1 EHMT2 EIF2AK2 EIF3E EIF3F EIF3L ELAVL1 ELL ELL2 ENTPD1 EPSTI1 ERCC5 ERICH1 EXO1 EZR FCGR3A FCRL3 FCRL5 FLG FOXO1 FOXP3 FPGS FPR1 GADD45A GADD45B GADD45G GBP4 GBP5 GCSAML GGH GIMAP7 GNA13 GRN GZMA GZMB GZMH H2AP HAVCR1 HAVCR2 HDAC1 HDAC2 HDAC3 HEATR9 HERC5 HERC6 HEXIM1 HEXIM2 HGS HIF1A HLA-A HLA-B HLA-C HMGA1 HMGB1 HMMR HMOX1 HRC HRNR HSD17B6 HSF1 HSH2D HSP90AA1 HSP90AB1 HSPA12A HSPA12B HSPA13 HSPA14 HSPA1A HSPA1B HSPA2 HSPA4 HSPA5 HSPA6 HSPA8 HSPA9 HSPB1 ICAM2 IFI16 IFI30 IFI44 IFI44L IFIT1 IFIT3 IFITM1 IFITM2 IFITM3 IFNAR1 IGFL2 IKBKE IL18R1 IPO7 IRF3 IRF7 ISG15 ITGB3BP IVL KAT5 KCNK3 KNL1 KPNA2 KPNA4 KRTAP19-2 KRTAP5-4 LAIR1 LAIR2 LAMP2 LEF1 LGALS3BP LIF LILRA1 LILRA3 LILRA4 LILRA5 LILRA6 LILRB2 LILRB4 LRRC37A LSM1 MAP3K5 MARCO MATR3 MCM2 MDM2 MECP2 MED7 MEFV MID1IP1 MKI67 MLKL MLLT1 MLLT3 MLST8 MMP8 MNDA MOV10 MS4A4A MST1R MT1H MT1X MTA1 MTA2 MTOR MX2 MYC NAPSA NCKAP1 NCOA6 NDUFB2 NDUFB6 NDUFS5 NEIL3 NELFA NELFB NELFCD NELFE NFAT5 NFATC1 NFATC2 NFKB1 NFKBIA NKG7 NMI NONO NUMBL NUP107 NUP133 NUP153 NUP155 NUP160 NUP210 NUP214 NUP54 NUP62 NUP85 NUP98 OAS1 OAS2 P2RX5 PAGE1 PARP14 PARP9 PCED1B PECR PHF11 PLAAT4 PML PODXL POLQ POLR2A POU2F1 POU2F2 PPHLN1 PPIA PPP1R14D PQBP1 PRAMEF2 PRDX1 PRDX2 PRDX4 PRG3 PRG4 PRKAA1 PRKAA2 PRKCA PRKCD PRKCE PRKCZ PRKRA PRMT6 PRPF8 PRR13 PSEN2 PSG11 PSG2 PSIP1 PSMB2 PTPRC PTPRJ PYHIN1 R3HDM1 RAB6A RAD18 RAD21 RAET1L RANBP17 RANBP2 RBM10 RBM17 RBM25 RBM5 RBPJ RELA RHOA RICTOR RIGI RIPK3 RMP64 RNASE2 RNASE3 RNASEL RNF10 RNF115 RNF216 RNF7 ROCK2 RPL12 RPS21 RPTOR RSAD2 SAMHD1 SELPLG SEPTIN4 SERINC3 SERINC5 SERPINB6 SERPING1 SETDB1 SFPQ SGO2 SIGLEC10 SIGLEC7 SIGLEC9 SIRPB1 SIRT1 SLAMF1 SLAMF6 SLC26A3 SLC31A2 SLC40A1 SLFN11 SLU7 SMARCA1 SMARCA4 SMARCB1 SMIM29 SNRPC SP1 SP100 SP110 SP140 SP3 SPAG5 SPATA31H1 SPEN SPRR2G SRSF6 SSX7 ST3GAL3 STAB1 STING1 SUB1 SUMO1 SUMO2 SUN1 SUN2 SUPT4H1 SUPT5H SUPT6H SUSD1 SUV39H1 TAGLN2 TAP1 TAPBP TARDBP TASOR TBP TCF4 TCHHL1 TFAP4 TFB2M TFCP2 TIMD4 TLR2 TLR4 TLR7 TLR8 TLR9 TMEM126B TNFRSF10A TNFRSF10D TNFRSF18 TNFSF10 TNPO3 TNRC6A TOP1 TOPBP1 TP53BP1 TPRX1 TRAF6 TRIM11 TRIM21 TRIM22 TRIM28 TRIM32 TRIM37 TRIM5 TROAP TSBP1 TSG101 TSLP TSPAN7 TSPAN8 TSPO UBA7 UBASH3A UBASH3B UBE2B UBE2L6 UBP1 USP26 VRK2 WRN XAB2 XIAP XPO1 XRCC5 XRCC6 XRN1 XRRA1 YY1 ZAP70 ZBP1 ZC3H12A ZNF10 ZNF141 ZNF175 ZNF257 ZNF28 ZNF350 ZNF417 ZNF429 ZNF587 ZNF679 ZWINT
Column: 41467_2024_48228_MOESM8_ESM.xlsx-Fig_2a-Gene; 41467_2024_48228_MOESM8_ESM.xlsx-Fig_2b-Unnamed_1; 41467_2024_48228_MOESM8_ESM.xlsx-Fig_2b-Unnamed_5; 41467_2024_48228_MOESM8_ESM.xlsx-Fig_2b-Unnamed_9; 41467_2024_48228_MOESM8_ESM.xlsx-Fig_2b-Unnamed_13; and 10 more

Genes (500): ABCA1 ACP1 ACTL6A ADAR AFF4 AGO2 AHSG AIM2 AKAP1 AKAP13 ANKRD36 AP1G2 APOBEC3A APOBEC3B APOBEC3C APOBEC3D APOBEC3F APOBEC3G APOBEC3H APOL1 APOL3 APOL4 APOL6 ARHGEF1 ARID1A ATP1B3 AXIN1 BANF1 BANP BCL11A BCL11B BCL2 BCL2L1 BIRC2 BMP2K BRCA2 BRD4 BST2 BTG2 BTN3A2 C1orf162 C4BPA C9orf43 CAMP CASP1 CASP10 CASP5 CAV1 CAV2 CBFB CBX3 CC2D1A CC2D1B CCDC8 CCNB3 CCNT1 CCR3 CD151 CD164 CD209 CD300A CD300C CD33 CD37 CD38 CD3E CD4 CD53 CD58 CD63 CD72 CD81 CD82 CD86 CD9 CDK13 CDKN1A CDKN2A CEACAM1 CEACAM3 CEBPB CENPE CENPF CENPO CFLAR CHD1 CHD3 CHMP5 CHST1 CIITA CIROZ CLEC12A CLEC4A CLEC4M CNP COA1 COL4A2 COMMD1 COX5A CPSF3 CPSF6 CTAG1A CTNNB1 CTR9 CXCL9 CYLD DDX3X DDX5 DDX6 DEFB1 DENND4A DGCR8 DHX15 DHX30 DHX9 DICER1 DKC1 DLG1 DNAJA1 DNAJB1 DNAJB6 DNAJC5 DROSHA DTX3L DUSP1 E2F1 EHMT2 EIF2AK2 EIF3E EIF3F EIF3L ELAVL1 ELL ELL2 ENTPD1 EPSTI1 ERCC5 ERICH1 EXO1 EZR FCGR3A FCRL3 FCRL5 FLG FOXO1 FOXP3 FPGS FPR1 GADD45A GADD45B GADD45G GBP4 GBP5 GCSAML GGH GIMAP7 GNA13 GRN GZMA GZMB GZMH H2AP HAVCR1 HAVCR2 HDAC1 HDAC2 HDAC3 HEATR9 HERC5 HERC6 HEXIM1 HEXIM2 HGS HIF1A HLA-A HLA-B HLA-C HMGA1 HMGB1 HMMR HMOX1 HRC HRNR HSD17B6 HSF1 HSH2D HSP90AA1 HSP90AB1 HSPA12A HSPA12B HSPA13 HSPA14 HSPA1A HSPA1B HSPA2 HSPA4 HSPA5 HSPA6 HSPA8 HSPA9 HSPB1 ICAM2 IFI16 IFI30 IFI44 IFI44L IFIT1 IFIT3 IFITM1 IFITM2 IFITM3 IFNAR1 IGFL2 IKBKE IL18R1 IPO7 IRF3 IRF7 ISG15 ITGB3BP IVL KAT5 KCNK3 KNL1 KPNA2 KPNA4 KRTAP19-2 KRTAP5-4 LAIR1 LAIR2 LAMP2 LEF1 LGALS3BP LIF LILRA1 LILRA3 LILRA4 LILRA5 LILRA6 LILRB2 LILRB4 LRRC37A LSM1 MAP3K5 MARCHF8 MARCO MATR3 MCM2 MDM2 MECP2 MED7 MEFV MID1IP1 MKI67 MLKL MLLT1 MLLT3 MLST8 MMP8 MNDA MOV10 MS4A4A MST1R MT1H MT1X MTA1 MTA2 MTOR MX2 MYC NAPSA NCKAP1 NCOA6 NDUFB2 NDUFB6 NDUFS5 NEIL3 NELFA NELFB NELFCD NELFE NFAT5 NFATC1 NFATC2 NFKB1 NFKBIA NKG7 NMI NONO NUMBL NUP107 NUP133 NUP153 NUP155 NUP160 NUP210 NUP214 NUP54 NUP62 NUP85 NUP98 OAS1 OAS2 P2RX5 PAGE1 PARP14 PARP9 PCED1B PECR PHF11 PLAAT4 PML PODXL POLQ POLR2A POU2F1 POU2F2 PPHLN1 PPIA PPP1R14D PQBP1 PRAMEF2 PRDX1 PRDX2 PRDX4 PRG3 PRG4 PRKAA1 PRKAA2 PRKCA PRKCD PRKCE PRKCZ PRKRA PRMT6 PRPF8 PRR13 PSEN2 PSG11 PSG2 PSIP1 PSMB2 PTPRC PTPRJ PYHIN1 R3HDM1 RAB6A RAD18 RAD21 RAET1L RANBP17 RANBP2 RBM10 RBM17 RBM25 RBM5 RBPJ RELA RHOA RICTOR RIGI RIPK3 RMP64 RNASE2 RNASE3 RNASEL RNF10 RNF115 RNF216 RNF7 ROCK2 RPL12 RPS21 RPTOR RSAD2 SAMHD1 SELPLG SEPTIN4 SERINC3 SERINC5 SERPINB6 SERPING1 SETDB1 SFPQ SGO2 SIGLEC10 SIGLEC7 SIGLEC9 SIRPB1 SIRT1 SLAMF1 SLAMF6 SLC26A3 SLC31A2 SLC40A1 SLFN11 SLU7 SMARCA1 SMARCA4 SMARCB1 SMIM29 SNRPC SP1 SP100 SP110 SP140 SP3 SPAG5 SPATA31H1 SPEN SPRR2G SRSF6 SSX7 ST3GAL3 STAB1 STING1 SUB1 SUMO1 SUMO2 SUN1 SUN2 SUPT4H1 SUPT5H SUPT6H SUSD1 SUV39H1 TAGLN2 TAP1 TAPBP TARDBP TASOR TBP TCF4 TCHHL1 TFAP4 TFB2M TFCP2 TIMD4 TLR2 TLR4 TLR7 TLR8 TLR9 TMEM126B TNFRSF10A TNFRSF10D TNFRSF18 TNFSF10 TNPO3 TNRC6A TOP1 TOPBP1 TP53BP1 TPRX1 TRAF6 TRIM11 TRIM21 TRIM22 TRIM28 TRIM32 TRIM37 TRIM5 TROAP TSBP1 TSG101 TSLP TSPAN7 TSPAN8 TSPO UBA7 UBASH3A UBASH3B UBE2B UBE2L6 UBP1 USP26 VRK2 WRN XAB2 XIAP XPO1 XRCC5 XRCC6 XRN1 XRRA1 YY1 ZAP70 ZBP1 ZC3H12A ZNF10 ZNF141 ZNF175 ZNF257 ZNF28 ZNF350 ZNF417 ZNF429 ZNF587 ZNF679 ZWINT
Column: 41467_2024_48228_MOESM8_ESM.xlsx-Fig_2d-Unnamed_0; 41467_2024_48228_MOESM8_ESM.xlsx-Fig_S2c-Unnamed_2; 41467_2024_48228_MOESM8_ESM.xlsx-Fig_S8b-Unnamed_0

Genes (5): GBP5 IFI16 IFITM1 IFITM2 TRIM5
Column: 41467_2024_48228_MOESM8_ESM.xlsx-Fig_2e-Unnamed_1

Genes (65): APOBEC3C AXIN1 BCL2L1 C1orf162 CASP10 CC2D1B CCDC8 CD72 CEACAM3 CHD1 CIITA CLEC12A COL4A2 CTAG1A CTR9 EHMT2 FOXP3 GADD45B GRN HMGA1 HMOX1 HSPA12A HSPA1A HSPA1B HSPA2 ICAM2 IFI44 IFIT1 IKBKE IRF3 IRF7 IVL KRTAP19-2 LILRB4 LRRC37A MECP2 MEFV MT1H NELFA NFATC1 NFATC2 NUP153 PCED1B PLAAT4 PODXL PSMB2 PTPRC PTPRJ RAD18 RNF115 SMARCA4 SMIM29 SP3 SPATA31H1 ST3GAL3 SUMO1 SUN2 SUSD1 TAP1 TAPBP TNFRSF18 TPRX1 TSPAN7 XAB2 ZNF350
Column: 41467_2024_48228_MOESM8_ESM.xlsx-Fig_2f-NL4_3_CEMM7_Untreated; 41467_2024_48228_MOESM8_ESM.xlsx-Fig_6b-NL4_3_CEMM7_Untreated

Genes (65): APOBEC3C APOL4 AXIN1 BCL2L1 CC2D1B CD72 CEACAM3 CIITA CLEC12A COL4A2 CTAG1A CTR9 EHMT2 ELL FOXP3 GADD45B GGH GRN HLA-A HMGA1 HMOX1 HSPA12A HSPA1A HSPA1B ICAM2 IFI44 IKBKE IRF3 IRF7 IVL KCNK3 KRTAP19-2 LILRB4 MECP2 MEFV MT1H NELFA NFATC1 NUP153 PCED1B PODXL PSIP1 PSMB2 PTPRJ RAD18 RAD21 SGO2 SIGLEC9 SLAMF6 SMARCA4 SP3 SPATA31H1 ST3GAL3 SUMO1 SUN2 SUSD1 TAP1 TAPBP TFAP4 TNFRSF18 TPRX1 TRIM32 TSPAN7 ZNF28 ZNF350
Column: 41467_2024_48228_MOESM8_ESM.xlsx-Fig_2f-NL4_3_CEMM7_IFN; 41467_2024_48228_MOESM8_ESM.xlsx-Fig_5b-NL4_3_CEMM7_IFN

Genes (51): ACP1 ADAR AHSG APOBEC3A APOBEC3C APOBEC3D ATP1B3 BTN3A2 CC2D1B CD72 COA1 CTAG1A CTR9 DENND4A DHX9 EHMT2 FOXP3 GBP4 GRN HEXIM1 HLA-A HMOX1 HRC HRNR HSPA1A IRF3 IVL LILRB4 MEFV MT1H MT1X MYC NELFA PCED1B PQBP1 PSMB2 RAD18 RIPK3 RNF115 SERPING1 SGO2 SLAMF1 SLAMF6 SLC31A2 SMARCA4 SP1 SUN1 TNFRSF18 XIAP ZNF28 ZNF429
Column: 41467_2024_48228_MOESM8_ESM.xlsx-Fig_2f-NL4_3_SupT1_Untreated

Genes (37): ANKRD36 APOBEC3A CD72 CIITA CLEC12A CTAG1A CTR9 DDX6 DNAJB1 EHMT2 ERICH1 FOXP3 GGH GRN HEXIM2 HLA-A HMOX1 HSPA12A HSPA2 IRF3 IVL LGALS3BP LRRC37A MEFV MT1H NAPSA NUP153 PCED1B PSEN2 PSMB2 PTPRC RAD18 RNF216 SERPING1 SLU7 SUN1 ZNF28
Column: 41467_2024_48228_MOESM8_ESM.xlsx-Fig_2f-NL4_3_SupT1_IFN

Genes (65): ARHGEF1 BMP2K CAV1 CC2D1B CD9 CEACAM3 CENPE CLEC12A COX5A CPSF3 CTAG1A DEFB1 DENND4A DICER1 EHMT2 ELL FOXO1 GADD45B GBP4 GCSAML GZMB HEXIM1 HEXIM2 HLA-B HMOX1 HSPA1A ICAM2 IRF7 ITGB3BP IVL KPNA2 KRTAP19-2 LILRA1 LILRA6 MEFV MLST8 MX2 NEIL3 NELFA NFATC1 NKG7 NUP98 PCED1B PODXL POLQ POLR2A PPIA PRKCZ PTPRC PTPRJ RAD21 RANBP17 RHOA SLC26A3 SMARCA4 SP3 SSX7 SUB1 TNPO3 TPRX1 TSG101 UBA7 XRCC5 ZNF141 ZNF28
Column: 41467_2024_48228_MOESM8_ESM.xlsx-Fig_5b-CH077_CEMM7_IFN

Genes (43): ABCA1 APOBEC3C AXIN1 BCL2L1 CC2D1B CD72 CEACAM3 CIITA CLEC12A CLEC4M COA1 CTAG1A CTR9 DHX9 EHMT2 ENTPD1 FOXP3 GADD45B GRN HLA-C HMGA1 HMOX1 HSPA1A HSPA1B HSPA2 IFI44 IRF3 KCNK3 KRTAP19-2 LILRA1 MECP2 MYC NFATC1 NUP98 PCED1B PLAAT4 PTPRC RAD18 SERPING1 SPATA31H1 ST3GAL3 SUMO1 XAB2
Column: 41467_2024_48228_MOESM8_ESM.xlsx-Fig_6b-NL4_3_dNef_CEMM7_Untreated

Paper: PMC11076291
